Paper: PMC12048640
Gene lists read by software from the paper's tables and supplementary files (Rummagene). Names were converted to human gene symbols, whatever the organism studied; row order is not kept.

Column: 41598_2025_Article_99558.nxml-Table_1-Gene
Genes (22): ZFAND5, ING5, TARDBP, CDKN2AIP, RNF20, ELP1, GUF1, GINS4, WDR43, ZFR, SEC24B, BICD2, NR2C2, SET, ZNF664, NEK2, MSL2, PHF8, SMARCA5, SERBP1, RAB14, TSC22D2
